Paper: PMC12427303
Gene lists read by software from the paper's tables and supplementary files (Rummagene). Names were converted to human gene symbols, whatever the organism studied; row order is not kept.

Column: animals-15-02607.nxml-Table_2-Gene_Name
Genes (5): CD36 DGAT1 FABP4 PPARG PPARGC1A
